Paper: PMC5534206
Gene lists read by software from the paper's tables and supplementary files (Rummagene). Names were converted to human gene symbols, whatever the organism studied; row order is not kept.

Column: 216_2017_Article_447.nxml--Cytokine_chemokine
Caption: The storage buffer was first removed from the AuNP-PEG and AuNP-Hep (ca. 3.5 nM; **1**)  Concentrations of cytokine standards used during cytokine binding and in vitro sampling experiments. Standards were diluted to concentrations that reflect those found in the brain’s extracellular fluid by Hutchinson et al. [3], assuming a 20% relative recovery (RR) [7]EotaxinGM-CSFGRO-alphaIFN-alphaIFN-gammaIL-1alphaIL-1betaIL-1raIL-2IL-4IL-5IL-6IL-7IL-8IL-9IL-10IL-12p70IL-13IL-15IL-17alphaIL-18IL-21IL-22IL-23IL-27IL-31IP-10MCP-1MIP-1alphaMIP-1betaRANTESSDF-1alphaTNF-alphaTNF-beta
Genes (20): IL15, IL27, CCL2, IL2, IL31, IL6, IL5, IL4, IFNG, CXCL10, IL13, IL7, TNF, IL22, IL10, CCL5, IL1RN, IL9, IL18, LTA
